Gene lists read by software from the paper's tables and supplementary files (Rummagene). Names were converted to human gene symbols, whatever the organism studied; row order is not kept.

Genes (11): PM20D1, MELTF, TF, PPARGC1A, UCP1, CITED1, SLC40A1, ACTB, GAPDH, DIO2, TFRC
Column: FEB2-600-2283-s001.docx-0-GENES

Paper: PMC13502567
